Gene lists read by software from the paper's tables and supplementary files (Rummagene). Names were converted to human gene symbols, whatever the organism studied; row order is not kept.

Genes (1733): MAGI2, DYRK1B, PLCG2, TMEM88, ANKRD63, BRIP1, TROAP, ARL9, BAIAP3, SATB1, TAF4B, GJA1, DOK3, MT2A, LYAR, CYSLTR2, NLRP2, CD8A, H4C9, LYL1, CD83, XXYLT1, PABIR3, ALDH1B1, HERPUD1, HMGCS1, YPEL5, CAMKV, NFKBIE, CFAP251, LAIR1, HDAC5, RAB8A, DENND4A, PRXL2C, C12orf76, MYBBP1A, F2RL2, SRRM3, CARMIL3, USP18, SOWAHC, COL1A1, HAPSTR1, PRRT3, MRPS26, MSMO1, MTMR11, FAM53B, CFAP210, TBC1D10C, OSBP2, CXXC5, PLPP3, DNMT3A, DPF1, ZNF804A, IRF4, ZNF623, HECTD2, MIDN, KIAA0232, PRMT6, FNDC11, PDE4A, IPPK, CLC, ICOS, ZNF594, ZNF467, RNF122, KMT2E, SACK1F, DDN, SURF6, TP53RK, SLAMF8, FOXJ1, RNF144A, KBTBD13, CD68, MPEG1, IQCJ-SCHIP1, SERTM2, SLC35G2, CHRFAM7A, GAD1, DNALI1, ADGRG5, CPT1A, ZNF20, TIGD3, KLF9, H2BC14, RAB6B, DEAF1, ANKHD1-EIF4EBP3, GAB3, CDH7, RASD1, OSBPL5, RELB, TMEM125, ZNF584, RNF103, SLC43A2, KLHL15, C17orf107, P2RY8, ADAMTS3, CCR1, DNAI3, KLLN, GEMIN7, CSPG4, CCNF, FAM161B, FEM1A, L3MBTL2, CAV1, CNEP1R1, SGCB, MPZL2, DPYSL3, THAP11, H3-7, SLC60A2, CYSTM1, MBNL2, KITLG, SOX18, LAMB3, PMP22, ABCG1, HID1, TMEM140, FRMD6, DGKG, CRLF2, H2AC8, TCAF2, KIF9, FGD5, NOP16, THAP9, CD79B, SKIDA1, FOXO1, SOCS3, ZNF382, DAB2IP, LOC102724159, POMGNT2, SELPLG, PGAP1, KCNA1, PUDP, INTU, PISD, SPMIP8, POLR3H, ADRA2B, TTF2, ZNF772, EVI2A, EIF1, C1orf115, CABP7, NLRC3, STX1A, H2AC15, CYP2F1, TMEM67, SLC22A5, CYTIP, KLF5, SMAD6, SLC46A1, HS3ST3B1, TRAPPC12, ZNF442, MANEAL, H2BC21, TMEM223, SLC22A16, STEAP3, MND1, HIRA, CCR5, PRKAB2, CMYA5, CHST1, MTR, CDKN1B, EIF5A2, APBA1, HMCN1, CCDC8, ANKRD53, POP1, LMNA, NDC1, RGS1, RCOR2, CXCL8, CFAP184, PER1, TSC22D1, RASSF9, FIGNL2, LARGE1, FOSB, CDC42EP1, C4A, TOP2A, TANC1, PDLIM2, CCNA1, IL1R1, TRIB2, CHRNA7, NABP1, MYO10, PSRC1, EZR, ST3GAL6, SH3BP2, KIF15, MN1, ARHGAP27, NOL6, MRPL14, SESN2, FAM53A, HABP4, KCTD7, SDC4, RTKN2, CYP1A1, CXADR, BBS12, PTPN14, PRICKLE3, RGS19, RAPGEF1, DEGS2, MCL1, LPAR3, ZNF572, DHRS2, ARHGAP22, EREG, NIN, ELMO3, OTUD1, RTF1, CARNMT1, SYT5, TNFAIP1, MAFF, PTPRH, TNFSF14, ACOT11, KLF10, DUSP8, MAP6D1, DGCR2, HRH1, WHRN, DEPTOR, IRS2, ZNF709, RIBC2, ADAM9, VIM, EFCAB12, IL5RA, SLCO4A1, N4BP2, RAB30, TUBB3, PTGFRN, GADD45G, ABHD10, TRPM4, SCARA3, HEATR5B, ATP10A, ENG, DOC2B, HBP1, CTU1, PNMA1, FRMD4A, IRF9, FOXO3, RNF19B, RHEBL1, ANGPT1, ZNF674, AIRIM, SGMS2, ALDH1L2, BTBD19, PTBP2, PAAF1, TRAPPC14, ZNF232, ZBTB43, LRRC63, CARD11, THAP4, SLC52A3, MKI67, ODC1, PLD6, PNMA8C, C15orf62, NPR3, PREPL, HIC1, H1-2, RRS1, PPIL4, CCDC61, MORN3, CDK2AP2, GPR132, H2AC4, WDR59, RAB33A, FAM20C, DNAJC6, RFX1, KIAA0930, MRPS2, MGAT3, TNFRSF12A, ITGAV, CD6, LRRN2, THAP6, YPEL4, CFAP69, APOBR, IFT70A, TLR2, ATOSA, ZC2HC1C, RBMS2, TCTN2, SMO, CCDC85B, ADAMTS1, NSUN7, LARP1, CDC42EP3, UFSP1, H3C11, RSAD1, INKA1, RAI1, SLC39A3, CKAP4, L3MBTL3, RND1, ZNF248, LCP2, FAM43B, H1-0, EXOSC2, KLF6, H2BC6, PIF1, H3C8, TNFSF9, PLCH1, PIK3C2B, VAMP2, RGS9BP, MYO9B, HIVEP1, CRELD1, PSD4, EPHA4, LZTFL1, CYP2U1, NR2F6, EGR2, ZBTB10, VASN, TXLNB, AKAP1, ZNF74, PIK3CB, EXOSC7, DUSP2, CDH1, DOCK7, UBC, CCDC102A, CRIP1, ACTN1, TTC24, SMKR1, ZNF441, MAGEH1, JMJD4, YPEL2, GPR21, RIT1, PAQR7, CUL1, TSEN54, DPH1, DKC1, CAV2, TSPYL2, F3, SESN3, TMOD3, ITGA2, MYCN, CD180, ARK2N, DYNLT3, SOX8, PNP, IL18R1, GPCPD1, CYP1B1, HARBI1, POLR3B, H3C13, PLXNC1, ITGB8, IL1RN, IL10RA, MNS1, GTF2IRD1, EFS, RTP4, GP1BA, NFKB2, RHEX, BACH1, GATA2, ITPRIPL1, FARSA, CCDC184, SHC4, BATF, MYCL, EMP1, SHE, TRIB1, VLDLR, RHOB, IQGAP2, HEY1, H3-3B, FBXO30, RGPD2, NR4A3, BCR, FAR2, LAMA2, MESP1, EFHC1, SLC39A11, MAP1LC3A, PALD1, PIGA, MPZ, NEURL1B, SLC16A6, EVA1C, IL1RAP, HOXB9, CCDC71L, TP53INP2, PDGFRA, LPCAT1, RAB3A, PDGFA, UBXN10, TNFRSF25, RHOC, ABTB3, CCN3, SIGLEC6, EPB41L5, SPATA12, KIF20B, SERPINE1, KIT, OLFML2B, PTPN7, MCF2, CEP126, PLK3, DDR2, TRIM45, RRP1B, MAP3K2, SMOX, ELF1, BRAF, DUSP18, BMF, DUSP1, ADRB2, DISC1, CREB5, ST6GAL2, MAP1A, PRDM16, CCNYL1, MAP1B, TFPI, TNFRSF14, DGAT2, H2BC12, GOLGA8H, AHNAK, PHLDA2, CNIH2, LRP5, CIAO3, DNAJB2, LRRC70, RAI14, HLX, SACK1G, BUB1, KLHL24, DNAJC11, SYAP1, ADGRE5, CDKN2D, RBKS, CSF2RB, MAPK15, TMEM8B, ULBP2, H2AC11, PRR5, CPEB4, TESPA1, H2BC18, H2AC6, ZMYND19, L3HYPDH, ZNF610, TIMP3, NUP62CL, FASTKD3, SLC29A3, PPM1K, PIK3IP1, PPIL6, HECA, FRMD8, DPYSL2, SPATA2L, NOTCH2NLB, GALNT4, HIF1A, RAB44, PCP4L1, UBALD2, FOXP1, NRBP2, CBX2, C2CD2, SH3TC2, NPTX2, VWA5A, CHST2, WDR3, H2AC17, ANKRD16, YTHDF1, KCNK17, SOS1, NGFR, CLDN12, PTCD1, SH3RF3, MED31, ERFE, SANBR, ZNF823, TEX2, TUBA4A, SETD6, ENPP2, THBS1, LHX6, FGFR2, MPV17L, PKP4, NDST1, ZFPM1, DSEL, NOD2, FSD1L, IQSEC1, JUNB, TBC1D16, GOLT1B, SAMD4A, LOX, CREBRF, SPSB1, DLGAP5, AMIGO2, PDK4, MMP19, DTX2, KDM4B, SYK, FBXO32, TSC22D3, TFAP4, MIEF2, PLCXD2, LCN6, FAM131B, KDM6A, CD69, FGD4, CCL3, ARRDC4, CTSL, ZNF501, ADM, SAMD8, DMPK, ZNF432, NCOA3, LDLR, RFX2, TICAM2, NFKBIA, AK7, LOC102723996, DNAAF3, H1-5, MATCAP2, FDXACB1, CHRNE, FEN1, VAMP1, LAX1, PIK3CG, MMP11, UMPS, GFI1B, TIPE1, ZFP28, ANTXR2, DUSP16, TWIST1, EGR3, NEU1, RELL1, SLC25A19, KIF18B, EXOSC4, ABHD5, KCNK6, SLC37A1, RRAGC, MAPK7, ZNF485, PFKFB3, PDE9A, RFLNA, NACAD, EMILIN1, LRRC10B, CLDN23, RASGEF1B, NOTCH2NLA, MID2, MINDY2, ARG2, NPTX1, HEATR3, DIPK1B, ADAM17, MMP17, ATP6V0A2, ZNF560, CTU2, F5, CMIP, PBXIP1, PGF, STARD4, NUDT8, TNFRSF1B, SLC16A14, XPO5, SH2D2A, SQSTM1, ZNF792, CIMAP3, ZBTB21, NAP1L2, PHF23, BCL6, MFAP3L, TNFRSF11A, HPDL, CCN1, ZNF554, ZNF654, PIGM, SUOX, CREG2, TRPS1, OLFML2A, STARD9, NUMBL, EXOC6, TBX21, TIGD1, LONRF3, HAVCR2, INTS9, VWA7, RGS16, PDE4B, H4C8, CP, BAZ1A, ARHGEF18, ZBTB41, GDF3, CXCR3, CXCL6, LBH, CXCL3, ZNF174, DCAF4, CARD9, ZFP14, REEP4, MRPL16, ERVMER34-1, PDF, MYPOP, RARA, DIPK1A, TMEM229B, PDSS1, PLK1, CSRNP1, HSPA2, C2orf66, CHST3, H2AC18, MET, UTP18, CEBPA, ZNF217, FBXO8, DMTN, SFRP4, CX3CR1, ITPRIPL2, AQP3, TSLIG3A, NRL, SCHIP1, TOB2, TRIM47, GADD45B, TUBB2A, RPS6KA1, RASGRP1, FBXL14, TGFBR2, EPS8, JUND, PWWP2B, CD244, STRIP2, DNAJB4, SGSH, KIF20A, TMEM71, ATPSCKMT, MRTFB, RFX3, CIMIP5, IKZF1, PDCD2L, ASB13, RC3H1, KIF5A, DNAJB9, EPHB4, MT1G, SYDE1, RIPOR2, ID1, CDKN1C, AVPR1A, CPEB2, POLR1G, CHN2, ABHD17C, INSIG1, TFAP2E, TP53INP1, CCL5, SWT1, GSG1, RAPH1, CLDND2, LGALSL, ZNF844, SLC37A4, GTF3C2, ATP2B1, TMED7-TICAM2, TASL, OSCP1, B3GALT6, ZNF668, PPFIA3, NRROS, SIPA1L2, ZNF367, KLF4, CDCA2, NCAPH, AMZ1, CDKN2C, KLF3, PITPNM2, FAM171A1, CYTH3, DUSP5, PTGER4, UBTF, IFFO2, BCL3, NRIP3, H1-3, RAB36, RAP1GAP2, PLAG1, RAB42, PEG3, H2BC17, CTDSPL, SLCO3A1, ABCB4, DAPK1, SERTAD1, PARG, ZDHHC11B, FAS, GRAMD1A, SLC24A3, NUP35, MTAP, MYO5C, WNT9A, KLF7, SOWAHD, EPHB3, SYBU, AKAP12, DDO, CAMKK2, PIK3R2, PCIF1, RRP1, ISG20, ARHGAP35, NUFIP1, HIPK2, TMEM150C, NRP2, STPG1, TMEM131L, CDCA3, GTSE1, DENND5A, SLC35E4, ARHGAP31, EPB41L3, ANKRD28, TCF15, GBP2, STBD1, SMAD9, PSTPIP1, CENPA, NIBAN1, VMP1, IFFO1, SCAMP2, DNAJB5, TAF5, FOSL2, PMAIP1, ZFP36, GABARAPL1, MSC, AXL, ZNF165, NXPH4, GFI1, WDR12, FGL2, RAB33B, SMAD7, XKR6, HSPA5, HYAL2, FBXL2, S1PR1, MED11, LEKR1, HHEX, NFIC, CEBPD, MYADM, DIS3L, GLUL, USP30, PFAS, TMEM177, HTR7, NEIL3, MYB, AVIL, ARHGEF39, TERT, UBE2G1, NOTCH2NLC, RGMA, ULBP3, UPP1, TRIM69, ZNF503, CTTNBP2NL, MARS2, TRIM16, AKAP13, CTTNBP2, WDR81, MT1E, PHF24, GNB1L, INPP5D, MYEF2, PPP1R9B, TGFBRAP1, PHYHIP, CXCL2, CCNG2, TUBA1A, UGDH, ZNF713, H2AC13, NOTCH4, STARD7, LRRC37A, SAMD15, KCNJ14, ELL2, ZNF628, NFE2, TCHH, FBXL3, OSER1, CAVIN3, PDP2, ARRDC3, MYLK4, KLHL23, ERRFI1, ERMN, FAM227A, SEPTIN10, AMH, ZBTB46, CPSF4, NAB2, PLEKHO2, PKNOX1, H2BC8, TAB1, TM4SF1, DTWD2, UBE2O, LRP8, BCO2, S100A11, PRAG1, UHRF1, ZNF618, H1-10, KMT5C, ACTN2, DRC8, LPAR5, PTX3, CCR4, MYO18A, ZNF625, TMEM204, WT1, FAM89A, MB21D2, ZC2HC1A, ARC, JRKL, KLF1, ZNF710, RHOU, VENTX, RASL11A, CHAC1, CSF1, POLR1B, ALKBH4, GALNT18, TIAM2, MC1R, AJUBA, MMP15, TMEM107, WDR47, BUB1B, OSGIN2, H2BC13, C11orf21, P2RY14, SLC27A6, CARD10, ZDHHC14, TUFT1, RAB11FIP1, KNSTRN, H3C7, ZFP36L1, AKIRIN2, MON1A, ARHGEF17, S100A10, IMP3, CCDC86, RB1CC1, RCAN1, NKD1, WDR49, PEG10, BIRC3, TXNIP, ZSCAN18, LRRC4, SAMD10, NT5E, CSRP2, MAN1C1, MAP1LC3B, FJX1, CENPB, H4C14, FOXL1, UCN2, PEX14, ZNF44, KANK1, ANKLE1, RDH10, AGPAT4, PLAUR, ETS1, KLHL28, ATP5MF-PTCD1, SAMD9L, C7orf57, MARCKS, TNFAIP3, CLCF1, CASZ1, LYSMD3, RASL10A, CAND2, KLF11, CHRNA5, SALL2, CHST13, NR4A2, ATP8B1, VGF, CHST14, ADAM8, HIVEP2, ANXA5, RHOF, MVB12B, ZNF335, SIPA1, THBD, PTPRJ, OGFOD3, DOCK10, DNAJC27, CNGA1, DFFB, H3C3, BTG1, GLA, PLAU, IRF2BP1, MLX, DNA2, KDM3A, ZNF667, CCDC30, RXFP1, SPC25, SNAP47, SLC46A3, SH2D4A, ZNF19, SULT4A1, SCML1, SAT1, GPRASP3, TMEM72, PADI3, BCL2L1, PREX1, JAKMIP2, ABCF3, PPM1H, ANKRD37, SLAMF1, H2AC12, FOXO6, LRFN1, ESRRA, NECTIN1, AOC2, ODAD4, PALLD, C4orf33, CHGB, ZBED8, FUT7, LMO7, SCML4, BAHCC1, FAM131A, EVPL, CDKN1A, RCAN3, LIPE, HIPK3, SLC6A8, TSPAN9, AMPD3, CDC50B, SLX9, SYTL3, KCNH3, COG6, TBC1D24, TECPR2, ZNF34, LRRC23, RAB40C, PPIF, RPS6KC1, MANSC1, NGEF, CD55, UBE2W, H2BC4, GCH1, RGS13, ERO1B, TRMT61B, UCK2, GASK1A, RNF125, STK39, SACK1D, PDP1, FAM47E, RTL8B, TEF, TEX9, PLCG1, TSFM, GPATCH2, DERL3, TNS3, C6orf132, SUFU, ESR2, C8orf48, FOS, NFATC1, TIAM1, MYOZ3, F2RL3, CLBA1, GATA1, RASSF8, CD300LF, HS6ST1, ARMC2, AHDC1, PNPLA8, ZNF763, MT1X, MRM1, RUBCNL, RXRA, C6orf141, TNFRSF9, IL1B, CRIP2, MRPS12, HGH1, H2AC21, PCDH9, ORC2, VAV1, ARHGEF3, ZNF837, ATF7IP, XYLT2, FTL, NTN1, GRB2, PIK3CD, CXCL1, MYC, CCDC157, PDE4DIP, PERP, EFNB2, BAIAP2, PLXNB3, SHROOM4, ZMIZ1, RIOX2, CHD2, SLC30A1, LIF, INKA2, FAM53C, TSEN2, MAF, GPR171, AKTIP, IRGM, CLCN4, SNX20, RFTN1, HES4, ZNF487, RIPOR3, CCDC121, B9D2, ARL4A, HSPA1L, DUSP14, TANGO6, ABI3, KDM7A, ANXA2R, SEPTIN4, SGTB, UTF1, ZNF30, FZD9, OAS2, PLEKHF2, DLGAP4, SIPA1L3, ADGRA3, POLE2, RASGEF1A, MOK, ATF3, STAMBPL1, CSK, CABLES2, SPRY1, LILRA2, MAK, PTGS2, PANK1, WDR43, LTB, LBX2, PLEKHA7, PTK2B, UBE2C, SKIL, BHLHE40, RBM43, SASH3, USP12, CD9, TENT5B, CDCA8, SERTAD3, NIPA1, MISP3, SH2D3C, PRAM1, CLUH, FICD, AHR, TIPE2, NIPAL1, GADD45A, SMIM5, BAG3, MCOLN3, IL2RA, AIDA, OGFR, KLHL22, CD24, ZNF596, ZNF433, GDF10, TACC3, ANKDD1B, CHST12, GAPT, HELB, TLR6, ZFAND2A, PPM1J, IL9R, TSNARE1, SLC7A11, DYNLT4, H2BC9, EHMT1, ZNF576, KCND1, TRAF4, FBN2, SGMS1, CA2, HOXB5, SRSF2, LRRC37A3, MAP3K8, TMEM170B, LCA5, TUBD1, HEXIM1, UHRF2, DDX51, HOXB7, PSMG4, C3AR1, ABR, EFCC1, H2AJ, SIMC1, ATOSB, CEP89, RRAD, ARID5B, PLEC, SDCBP, RBPMS2, CDC14A, SNX5, IDS, ZSWIM6, NEU4, SPAG6, SGPL1, HTR1B, ZMYND10, NOL4L, HIPK1, ARHGAP5, CYRIA, RHBDF1, NSUN2, DOCK8, PALM3, RIMOC1, BEND7, PDE3B, ZBTB18, KCNAB2, PLCD1, RAD54B, H2AC20, SPN, RUFY2, TMEM121, C3orf52, IFT57, SNX21, KDM6B, PLB1, INO80D, RTL5, FRRS1, CCDC149, CD300A, SLC33A2, SLC30A2, SPP1, STK38L, TMEM198, PPP1R15A, GRAP, TNFRSF8, METRNL, INCENP, TFCP2L1, H2BC15, IL6ST, ACOX3, ZNF658, WNT5B, KHNYN, CHPF2, DDIT4, ANKRD39, FAM171A2, KIF23, MAP7D2, ZNF808, H2AC25, BRIX1, DHX33, MPZL3, RRP12, TLCD5, IFIT2, OPTN, IER3, SLFN14, FBXL20, CTH, PHLDA1, ANXA1, RCSD1, MID1IP1, TRIM36, IGSF10, MPP7, KLF2, ADM2, BLACAT1, MAST3, TEX14, CSF2, EPHA1, TLE4, GJA4, KDM2B, MRPL34, PELI1, C16orf46, CD33, ZNF420, ARRB1, ZNF579, MTMR1, ZNF699, IFRD1, H3C1, COL6A1, FITM2, INAFM2, SCAMP1, PUS3, VWCE, USP53, ZNF396, SIK3, TSPAN2, THEM6, NRXN2, MYO3B, STX11, SP6, PLEKHG3, FOXC1, EVC, CFAP54, TRIM72, GEM, CA5B, UFM1, NKPD1, HTRA3, RGS2, ZNF362, PPP1R3B, UBE3C, MAMDC2, GEMIN4, HSPA6, LINGO3, AURKA, DOK2, LMTK1, AQP1, CNTNAP1, UBL3, RARG, STON1, TCP11L2, TEDC1, ACTRT3, L1CAM, NCOR2, RASA3, ASIC3, MISO1, C11orf71, SLC8A3, B3GNT3, MSX2, C1orf116, ATP7A, PLS1, TSC22D2, N4BP3, TMC8, AVPR1B, INPP4A, RGCC, HFM1, GOLGB1, GRHL1, LETM2, DUSP6, DSC2, KANK2, TUBB2B, ULK4, HSH2D, P2RY2, CD80, H3C12, TPPP, SPACA9, HOXA3, STC2, NYNRIN, LRRC8C, CNNM1, KNDC1, ERCC2, MAP9, TSPYL4, NEURL4, CHEK2, BHLHE41, B3GNT7, MEX3C, NR4A1, GEMIN6, SDHAF1, PTPN13, GPR183, MALL, FN1, SLC45A3, CBLN3, F2R, CSKMT, SLC29A2, ZCCHC18, RDH13, PDXP, ATP1B1, KIAA0040, SLFN13, CCNA2, TOR4A, P3H3, CIMAP1B, FEM1C, MXD1, S100A2, DORIP1, B4GAT1, TLCD2, CUEDC1, IRAK3, PTPRCAP, POC1A, KAT14, PPARGC1B, ZNF835, MLF1, BBC3, SAMD14, MAGEE1, IFIT3, MTURN, SLC35E1, TEKT2, RPUSD1, EEIG2, ZFP3, FILIP1L, NPHP1, ZHX3, SEMA3C, FBXO41, FAM76A, DYNLT2, ZNF324B, PLEKHH3, DEPDC1, TUBE1, RPS6KA2, CCND1, FAM216A, UBE2H, CHCHD4, SVIL, APLN, ZDBF2, JUN, BAMBI, PPARA, GEMIN5, DEPP1, SIRPA, RNF182, KAZN, SEMA4C, CASP8, DRC3, NXPH2, ZNFX1, RSPH4A, SH3PXD2B, POC1B-GALNT4, ASCL2, TGIF1, FZD8, MCTP2, TMEM116, ETV6, SEMA3G, ARMCX3, ULBP1, LCN10, CMPK2, RNF19A, TRAF1, FHDC1, PRKCQ, SLC2A4, GIMAP1, BCL2, UBASH3B, ARID3B, ITK, CCDC40, CLP1, SPAG1, CYB561D1, PLXNA3, NR1D1, CH25H, LANCL3, MTCL2, PTAFR, TTC21A, STXBP5, H2BC26, ANXA2, HMOX1, LRRC4C, AREG, JMJD1C, MMACHC, NDRG1, ANKRD42, SH3BP5, ITPKC, MMRN1, ATP7B, MAPK8IP1, ATP13A2, H2AC14, STK10, INTS6, MEX3A, STX5, FAM78A, H2AC16, IFT22, CD247, VAV2, RIOK3, IRF1, HECW2, H1-4, SLC19A1, INHBA, BTG2, TAFA5, DHODH, SCAND3, ZNF865, PIMREG, XIRP1, DIXDC1
Column: mmc2.xlsx-EP-SignificantGeneList-Feature_ID

Genes (782): FBLN2, SH3BP5, AGPAT4, NUP62CL, KCNH2, ITGB8, ZNF20, FHL1, DPF1, ZC2HC1A, TACC3, MT-ND3, SPMIP8, INCENP, TUBB2B, MT2A, SH3TC2, NEU4, PALM3, CXCL10, MAPRE3, BTBD19, H2BC21, ZNF727, MATCAP2, VLDLR, HSPA1B, ARL4A, FBXO43, GTSE1, SHE, MBNL2, CCDC40, TMEM88, MT-ND4, DUSP8, VIM, ASPM, KIF18B, SPAG5, MPZL3, ULBP2, ESPL1, SUCNR1, PNMA8C, BEX1, LETM2, H4C14, UBE2C, ARHGEF39, CFAP210, FASN, IQCN, EGR2, PRTN3, EBF3, DNAI4, ARRDC4, ZNF668, COL24A1, DNAI3, CD8A, SMIM5, PNMA2, KLHL35, P2RY14, PHLDA1, ALDH1L2, RAB30, GPRC5C, KLF9, CAV2, PELI1, CDKN3, ZFP36L1, TRIB1, CLEC12A, FAM227A, SYBU, PFN2, GADD45A, KLHL24, NR4A3, STON1, RBM47, AP5B1, CIT, CDKN2C, BCO2, IER3, HMGCS1, NRP2, TRIM45, RHBDF1, TIPARP, ARHGAP29, DNAJB5, UBE2H, PDE4B, RNASE3, ANLN, FOXO6, PLK2, HEATR5B, GTF2IRD1, MOK, C7orf57, ADAM12, NEIL3, MN1, IL1R1, CCNA2, CIP2A, RASD1, FILIP1L, DSC2, IL1RAP, ANTXR2, RGS1, BIRC5, HLX, MET, PIF1, PHLDA2, TDRD9, SGO2, SPC24, CIMIP5, PLPP2, CCDC184, TCP11L2, AMIGO2, ENPP2, CYSLTR2, SLC16A14, RUMY2, KIF4A, TFCP2L1, CENPO, H2BC26, CCNF, INKA2, ANKRD36C, TRIM36, TUBB2A, AOC2, APBA2, ARHGAP11A, CD9, ADGRE5, DPYSL3, PABIR3, MPEG1, SHCBP1, CHGB, IFT70A, CSKMT, SACK1D, FAM222A, MS4A7, AKAP5, MAP1LC3A, NDC80, NR4A1, ZNF441, PIK3IP1, MARS2, ZFP36, HTR1B, RSPH4A, RACGAP1, AHNAK, MAPK15, TSPAN2, FAM167A, GPR132, CENPI, SGCB, UPP1, H2AC14, BHLHE41, KIF2C, PIEZO2, PBXIP1, TK1, RASSF9, HES4, MAMDC2, CKAP2L, LRRC37A3, DDIT4, NIPAL4, MAP9, TLCD5, CHAC1, CDCA4, ARRDC3, CA5B, BMF, CRLF2, SIAE, FZR1, SPMIP6, DRC2, HABP4, H4C11, ANK1, MYBL2, ZNF610, MYCBPAP, GEM, TNFAIP3, JUND, EXOC3L2, AHR, ODAD4, PLEC, APOBEC3B, CFAP69, SPSB1, CBLN3, PRR11, NAP1L2, PLCD1, CFAP54, KLF6, NGFR, CDC42EP1, H2BC11, TTK, TRPS1, KLF4, GNG2, FAM47E, H4C8, KNSTRN, ZNF423, LSR, FBXO32, GADD45B, HMOX1, KIF23, IER5L, HBP1, MLF1, SPC25, CARD10, TAGAP, TPPP, GADD45G, MAFF, MT1X, SPP1, CENPE, DRAXIN, ZFPM1, BLACAT1, SLC6A8, SMAD7, BBS12, B3GNT7, PLEKHH3, RTKN2, DRC3, EMP1, GPR12, LNP1, H1-4, PMAIP1, MAF, C17orf107, LZTFL1, VGF, TOR4A, CDC25C, H2AC11, CXCL8, RFX2, MT1G, TXLNB, TXNIP, HSPA1A, ZNF487, NKAPL, CYP2F1, TRPM4, PAX5, CREBRF, CD84, DNAJB9, SLFN5, DNAJC27, AVPR1A, S100A11, SCARA3, EDN1, PCLO, CYTIP, PHF13, C1orf115, NHSL2, RUMY4, ZNF578, GCSAM, IDS, KCTD7, ZFAND2A, ACTN2, H2BC12, SUOX, YPEL2, UTF1, H2AC6, NPHP1, CRIP2, ADM2, AURKA, RCAN3, TPX2, KPNA2, TCHH, GALNT4, BAIAP3, TTC21A, MT-ND2, MS4A1, LGMN, IQGAP3, MORN3, ERMN, OTUD1, ZMAT1, TBC1D9, CDC25A, CSF1, ERRFI1, KIF11, HIC1, SOS1, FOSB, HASPIN, ZNF501, GATA3, KLF1, MVB12B, TRAF1, ZDHHC11B, ELFN2, CLBA1, EPHB3, ZNF256, FBN2, NXPH4, ZNF502, DHRS2, NCOR2, ULK4, SYT5, CCNA1, ERCC6L, EDA2R, MARCKS, MCOLN3, CD69, CRHBP, IRF4, GPR68, FN1, RGS2, SEMA3G, S100A10, FOXI2, TOB1, SYTL2, ELANE, SLC16A6, PERP, MSC, SLC16A9, VAMP1, CTSG, BUB1B, ZNF763, SPIB, PALLD, ITK, DDIT3, PCP4L1, CDKN1C, CDCA5, PPP1R9B, PPIL6, DLL1, YPEL4, EVI2A, TROAP, MYPOP, FOXM1, RELL1, ARL4C, FHDC1, EMILIN1, PHLDB2, KIFC1, H2BC5, HJURP, CCNB1, VCAN, PRC1, SPEF2, IGLL1, F13A1, DUSP10, ZNF667, SMTN, FBXL2, TMEM8B, EREG, LTBP1, PLK3, NSUN7, CDC20, CNIH2, ZSCAN18, SPTB, CH25H, PGM2L1, BUB1, DEPP1, CCDC122, CALCRL, AXL, UBXN10, MKI67, MT-CYB, RAB44, IL5RA, KIF14, YPEL5, TIAM2, SFRP4, WNT9A, N4BP3, PIMREG, AK7, GEMIN5, MAP1B, FOXO1, NFIL3, DEPDC1, CNTNAP1, MORN4, NFATC4, RHOB, LRRC10B, ADCY4, FAS, LRFN1, CD24, PIK3R2, RAB7B, RRM2, AKAP12, GPR183, EGR3, PBX4, DISP2, NCAPD2, SDE2, SPAG6, PNRC1, RAB36, DNAI7, DIAPH3, WDR49, CREB5, ARID5B, LRRC70, H2BC6, NCAPH, ADRA2A, SERPINE1, DYRK1B, CDCA8, MND1, TSC22D1, RGCC, MAGEE1, CDKN1A, CDCA3, CXCL3, GALNTL6, WNT5B, BAMBI, SOWAHC, TAF5, KLF11, H3C10, GABARAPL1, DNAAF3, TNFSF9, ANKRD28, FANCI, WHRN, ARHGAP19, CHST1, KMT2E, TUFT1, TP53INP1, SLC43A2, KLF10, HOXB9, LMNA, DORIP1, SKA3, SGK1, ULBP1, FBXO30, GPR21, NALF2, SYTL3, ZNF385A, PSRC1, TEKT2, SMKR1, MELK, DNALI1, RTL5, SLC35E4, C11orf71, SGMS1, H2BC8, XIRP1, RND1, FAM76A, CD180, KIF20A, GPR85, NPTX2, GCH1, CFAP43, RAB11FIP1, CAMK1, TASL, FNDC11, TOP2A, CSPG4, CYRIA, HSPA6, RUMY3, CAV1, FCMR, ICAM1, PLPPR3, CPEB2, ITGB3, KDM7A, PPP1R15A, H2AC18, ZNF728, SLC30A1, MT-ATP6, MCL1, LIMCH1, EXO1, ZNF460, NOTCH2NLC, ZNF396, C2orf66, PDGFA, KLLN, RUMY1, PTPN14, ZNF772, GPR135, NUF2, TFPI, ZNF596, MT1H, CAMKV, DYNLT4, DNAJB1, ZNF560, CEP126, CIMAP3, ATOSB, SAT1, CLCF1, ANKRD37, STK17B, CCN3, ALKBH4, SPACA9, H1-0, TUBB3, RNF125, DMTN, HSPA1L, JUNB, MPO, SLC30A2, KNL1, MTFR2, H2AC8, ZNF835, LRRC4C, MYCL, GPATCH2, BRIP1, SLC35G2, RASGEF1B, TTC34, FOXJ1, GRHL1, CIART, HS6ST1, CCN1, H2BC4, MT1E, MT-ND1, CTTNBP2, DYNLT2, SCAND3, TSC22D3, DUSP18, H2AX, LAT, H2BC15, KLF5, BIRC3, MXD1, WDR62, TIGD1, ZC2HC1C, KIF20B, MAPK8IP1, WDR31, KLF2, ATF3, GATA1, TRIM7, SLC19A1, FAM86B2, GAS7, H2BC9, CLEC2D, LEKR1, H1-3, LCN10, DUSP16, TUBD1, CFAP45, ZNF44, CHST3, PGAP1, SNAI1, PLK1, ANXA2R, ZNF433, ZNF709, OR4D1, CHST2, HMMR, H2BC18, BBC3, TUBA1A, ADM, LCA5, MAGI2, CYTH3, KLRG2, ZNF177, CDCA2, RANBP3L, MNDA, NUSAP1, NEK2, JUN, DNAJB4, BTG2, MSX2, MT-CO2, ATP2B1, SLAMF7, OIP5, STX1A, SAMD15, BHLHE40, FOS, JCHAIN, FIGNL2, ADRB2, DUSP6, RASL10A, BCL6, SPRY1, ZNF442, CRIP1, CDK1, HECTD2, S1PR1, LPAR3, DLGAP5, MID2, AURKB, GAD1, ZNF844, NR4A2, IL2RA, CENPF, TRIM47, TMEM198, CABLES2, MT-CO3, DEPDC1B, SESN2, AQP1, E2F8, ATG9B, TEX14, HGF, CFAP184, ESCO2, CCDC191, TICRR, C6orf141, CFAP251, LOX, THBD, EFHC1, NCAPG, RRAD, SERPINF1, KL, H1-10, MISP3, NPTX1, P2RY2, ANXA1, HRH1, RNASE2, KLHL31, SGO1, SCML4, HERPUD1, VENTX, PBK, MXD3, TRAM1L1, H1-2, L1CAM, AREG, SCN3A, FLT1, CIMAP1B, SKIL, SAMD4A, MAK, AZU1, MTURN, PTGER4, CCDC121, H3-7, STC2, BAHCC1, NEU1, PTGS2, KIF15, GPCPD1, CENPA, C2orf81, OSCP1, C16orf54, KLF7, MYADM, DUSP1, CCNB2, STPG1, CXCL2, CCL3, HSPA12A, NOTCH4
Column: mmc3.xlsx-FP-SignificantGenesList-Feature_ID

Paper: PMC12774684
